Gene lists read by software from the paper's tables and supplementary files (Rummagene). Names were converted to human gene symbols, whatever the organism studied; row order is not kept.

Genes (31): GNRHR, OSCAR, CTSO, GNA12, SERPINB8, AIFM3, TXK, GBX2, THRSP, NODAL, CD3D, MMP15, CD3G, CD79B, CD79A, LAT2, FCGR3A, HAVCR2, HAPLN1, CTSK, SOST, MMP16, IGLL1, TIMP1, LCN2, HOXC6, MMP11, BGN, SGSH, RGS4, FBN1
Column: pone.0209656.s011.xlsx-NESTs-centers_names
Caption: the transforming growth factor β (TGFβ)-, and fibroblast growth factor receptor (FGF:FGFR) protein complexes (**S7 Table**)  DMEGs gene set overrepresentation analyses against all the genes measured as measured by CPDB. Tab 1: Network neighborhood-based entity sets (NESTs). Columns represent the p-value, the BH-adjusted p-value, the name of the center, the Entrez ID of the NEST, the size of the NEST, the effective size of the NEST, the Ensembl gene IDs of the DMEGs within the NEST, and the sources of the NEST. Tab 2: Pathway-based sets. Columns represent the p-value, the BH-adjusted p-value, the source database, the ID, the size of the gene set, the effective size of the gene set, and the Ensembl gene IDs of the DMEGs within the gene set.(XLSX)  Click here for additional data file

Genes (76): IL15RA, NEURL1B, ACSS1, USP2, MLXIP, PALM, SEMA3D, ITPR1, PLXNB1, SLC38A4, CCN5, GREM2, APOE, RASSF2, PBX3, LPAR3, SLIT3, LUM, PARM1, MBP, PCDH7, SERPINF1, SAMD5, SYPL2, MSI2, ZFP36L1, RGS5, MAN1C1, CFD, GPR107, PDE10A, SLC38A10, ATP8B4, ARSB, SUSD2, TSC22D2, RCC1, SYNGR1, MYH11, LIMCH1, ROBO2, SOD3, ACVRL1, PAMR1, MCAM, ADCY5, HAPLN1, SGCG, FGFR1, WNT2B, E2F7, BEST1, PALMD, ANK2, PCDH18, CHD7, CDC42EP4, AOC3, SLC40A1, NKD1, MSRB2, FGFR4, GDF7, COL14A1, FBN2, TMOD1, CFAP251, SHISA3, THSD4, IL24, ANO4, DUSP4, LSAMP, SFRP1, AKAP6, PCDH10
Column: pone.0209656.s010.xlsx-DMEGs-Gene; pone.0209656.s010.xlsx-DMEGs-Ensembl
Caption: differentially methylated, and quantified the correlation through an expression quantitative trait methylation analysis (eQTM; **S6 Table**)  DMEGs: Differentially methylated and expressed genes as found for STEN vs NINF.Columns represent the coordinates of the DMR, the associated gene name, the number of CpGs encompassed by the DMR, the Ensembl gene ID, the Entrez ID, the methylation-expression Pearson correlation coefficient alongside the 95% confidence intervals, the p-value of the correlation coefficient, the p-value of the DE analysis, and the p-value of the DMR analysis.(XLSX)  Click here for additional data file

Paper: PMC6307755
